Paper: PMC7611023
Source: Rummagene, which extracts columns of genes from supplementary tables. Genes are given as human symbols even where the study used another organism, and not in the table's order.

Column: v1.xml-Table_1-Human; v1.xml-Table_1-Unnamed_2
Genes (14): AIM2, CGAS, DDX41, DHX36, DHX9, IFI16, LRRFIP1, MRE11, POLR3A, POLR3E, PRKDC, RAD50, STING1, ZBP1
